Source: Rummagene, which extracts columns of genes from supplementary tables. Genes are given as human symbols even where the study used another organism, and not in the table's order.

Genes (10): ABCG5, ANGPTL3, APOB, APOC3, HMGCR, LDLR, LPL, NPC1L1, PCSK9, PPARA
Column: Table1.XLSX-S7-Unnamed_1; Table1.XLSX-S8-Unnamed_1; Table1.XLSX-S9-Unnamed_1; Table1.XLSX-S10-Table_S10_Heterogeneity_and_pleiotropy_tests_of_instrument_effects_drug_targets; Table1.XLSX-S11-Unnamed_1; and 1 more

Paper: PMC11402682
